Paper: PMC3260557
Gene lists read by software from the paper's tables and supplementary files (Rummagene). Names were converted to human gene symbols, whatever the organism studied; row order is not kept.

Column: v1.xml-Table_1-Cytokine
Genes (5): GAPDH IL10 IL2 IL4 IL6
